Paper: PMC12467992
Source: Rummagene, which extracts columns of genes from supplementary tables. Genes are given as human symbols even where the study used another organism, and not in the table's order.

Column: bioengineering-12-00986.nxml-Table_A1-Control_n_15; bioengineering-12-00986.nxml-Table_A1-Concussed_n_11; bioengineering-12-00986.nxml-Table_A1-Unnamed_3; bioengineering-12-00986.nxml-Table_A1-Unnamed_4
Genes (6): BLOC1S3, CALR, LTA, LTF, POMT1, RGN

Column: bioengineering-12-00986.nxml-Table_3-Transmitter
Genes (5): BLOC1S3, CALR, LTA, POMT1, RGN
